Paper: PMC7824501
Source: Rummagene, which extracts columns of genes from supplementary tables. Genes are given as human symbols even where the study used another organism, and not in the table's order.

Column: biomolecules-11-00049.nxml--Phase
Caption: Aqueous phases of the emulsions were prepared by dispersing a respective amount (**Table 1**)  Formulation of the emulsionsComponentF1F2F3F4F5F6F7F8F9F10F11F12F13F14F15
Genes (10): ATP5PF, F10, F11, F12, F2, F3, F5, F7, F8, F9
